Gene lists read by software from the paper's tables and supplementary files (Rummagene). Names were converted to human gene symbols, whatever the organism studied; row order is not kept.

Genes (98): RFX2, PDIA5, RBBP8, ZMYND19, GRM1, CCDC61, ADAMTS15, ARRDC1, HACD2, MED1, PANK1, EPHB2, SLC35D4, NFRKB, CDK12, ITGB5, VSTM4, IFIT2, DECR1, RIOK3, PAPSS2, CCN1, SCN4B, TRIP12, TOMM7, REEP6, FAS, CHD2, NOS1AP, IMPACT, FAM13C, PLSCR4, TYW5, C2orf69, MYH9, OSBPL1A, OSGIN2, RORA, LRIG3, ATAD1, PRMT1, INO80D, HSPBAP1, RNLS, SLC49A4, CIBAR1, MRPL41, UMPS, CH25H, PARP14, TMEM67, CCDC9, HTR7, NPC1, HIVEP2, NOD2, DNM2, SNX19, CALB1, RDX, LIPA, ZNF787, FBXL20, FBXO30, POU4F1, ICE2, IL6, SHPRH, PTEN, PGP, BMP4, CRISPLD1, ZNF444, RMC1, ANKRD29, KIF20B, GRIA4, FLAD1, FBXL12, TNKS, MOCS3, NBN, VCPKMT, DDAH1, DAGLB, PPP1R3B, CCDC14, STAMBPL1, CYTH2, SEC22A, LAMA3, NHSL3, CEBPD, ZBTB44, CPNE8, TTC39C, KALRN, CABYR
Column: 41419_2022_5483_MOESM9_ESM.xls-Hogan_DiffPeaks_Matched-GeneName
Caption: similarities in the chromatin landscapes of HAEC and unstressed O4+ cell datasets. (See Table **S8**)  Table S8

Paper: PMC9748018
